Source: Rummagene, which extracts columns of genes from supplementary tables. Genes are given as human symbols even where the study used another organism, and not in the table's order.

Genes (112): ACE2, ADAM12, ADAM20, ADAM22, ADAMTS13, ADAMTS15, ADAMTS17, ADAMTS8, ADAMTS9, ADGRE2, ADGRG2, ADGRL2, AFG3L2, AGBL2, AGBL4, ASAH1, AZU1, BACE2, CAPN11, CAPN13, CAPN14, CASP10, CASP5, CAST, CELSR2, CFD, CPA3, CPA5, CPO, CPS1, CPXM1, CTSA, CTSC, CTSS, CTSV, DHH, DPP4, DPYSL4, EIF3F, EIF3H, ELANE, EPHX3, EPHX4, ERAP1, ESD, F10, FAP, FOLH1, GATD1, GGH, GGT5, GGT7, GGTLC2, GZMH, GZMK, HABP2, HP, HPR, JOSD2, KEL, KLK13, KLK2, KLK3, KLK5, KLK6, KLK8, KLKB1, LOC102724197, LPA, MELTF, METAP1D, MMP12, MMP13, MMP15, MMP16, MMP23B, MMP25, MMP26, MMP27, MMP8, NAALADL1, NDRG3, NLGN2, NLGN4Y, PARL, PCSK1, PFAS, PIDD1, PLAU, PM20D2, PRSS16, PRSS21, PRSS33, PRSS38, QPCT, REN, RHBDL2, SHH, TF, TFR2, TINAG, TLL1, TMPRSS11B, TMPRSS11D, TMPRSS12, TMPRSS9, TPSD1, USP26, USP35, USP51, USP6, YOD1
Column: pone.0050750.s002.xls-Sheet1-Candidates
Caption: between the two cell lines revealed 129 proteases that were specifically expressed in HEK293s (**Table S2**)  List of protease genes in which mRNA expression was specifically detected in the HEK293 cells as compared to the mouse L cells.(XLS)  Click here for additional data file

Genes (63): ABHD12B, ACE, ADAM12, ADAM18, ADAM2, ADAM22, ADAM28, ADAM30, ADAM32, ADAMTS12, ADAMTS20, ADGB, ADGRE3, ADGRG4, AMZ1, CAPN13, CES5A, CMA1, CPA1, CPA6, CPB2, CTRB1, CTSS, CTSW, DPP10, DPP6, DPYS, ERAP1, F11, FOLH1, GDA, GZMA, HGF, HPN, HTRA4, KLK11, KLK12, KLK13, KLK2, KLK3, KLK7, MASP1, MBTPS2, MEP1B, MMP1, MMP20, NLGN4X, NLGN4Y, PAPPA2, PARL, PROZ, PSMA8, RHBDL2, TF, TLL1, TMPRSS11A, TMPRSS11E, TMPRSS11F, TMPRSS12, TMPRSS15, TMPRSS3, TRHDE, USP9Y
Column: pone.0050750.s012.xls-Proteases_Not_Expressed-GeneName; pone.0050750.s012.xls-Proteases_Not_Expressed-Unnamed_12
Caption: reading. The raw data sets for protease genes in Excel format are provided as **Data File S1**  Excel spreadsheets of raw data for expression profile of the HEK293 cells. See Methods for an explanation of how the data were analyzed. (XLS)  Click here for additional data file

Genes (537): AADAC, ABHD10, ABHD11, ABHD12, ABHD13, ABHD14A, ABHD14B, ABHD16A, ABHD16B, ABHD17A, ABHD17B, ABHD4, ABHD5, ABHD6, ABHD8, ACE, ACE2, ACHE, ACR, ACY1, ADAM10, ADAM11, ADAM12, ADAM15, ADAM17, ADAM19, ADAM20, ADAM21, ADAM22, ADAM23, ADAM28, ADAM29, ADAM33, ADAM7, ADAM8, ADAM9, ADAMDEC1, ADAMTS1, ADAMTS10, ADAMTS13, ADAMTS14, ADAMTS15, ADAMTS16, ADAMTS17, ADAMTS18, ADAMTS19, ADAMTS2, ADAMTS20, ADAMTS3, ADAMTS4, ADAMTS5, ADAMTS6, ADAMTS7, ADAMTS8, ADAMTS9, ADGRE1, ADGRE2, ADGRG1, ADGRG2, ADGRL1, ADGRL2, ADGRL3, AEBP1, AFG3L2, AFMID, AGA, AGBL2, AGBL3, AGBL4, AGTPBP1, ALG13, AMDHD1, AMDHD2, AMZ2, ANPEP, AOPEP, APEH, ASAH1, ASNS, ASRGL1, ASTL, ATG4A, ATG4B, ATG4C, ATG4D, ATXN3, AZU1, BACE1, BACE2, BAP1, BCHE, BLMH, BMP1, BPHL, BRCC3, C1R, C1RL, C1S, C2, CAD, CAPN1, CAPN10, CAPN11, CAPN12, CAPN13, CAPN14, CAPN15, CAPN2, CAPN3, CAPN5, CAPN6, CAPN7, CAPN9, CASP1, CASP10, CASP12, CASP14, CASP2, CASP3, CASP4, CASP5, CASP6, CASP7, CASP8, CASP9, CAST, CEL, CELA1, CELA2A, CELA2B, CELA3B, CELSR2, CES1, CES2, CES5A, CFB, CFD, CFI, CFLAR, CLPP, CNDP1, CNDP2, COPS5, COPS6, CORIN, CPA2, CPA3, CPA4, CPA5, CPB1, CPD, CPE, CPM, CPN1, CPO, CPQ, CPS1, CPVL, CPXM1, CPXM2, CPZ, CRMP1, CTRC, CTRL, CTSA, CTSB, CTSC, CTSD, CTSE, CTSF, CTSG, CTSH, CTSK, CTSL, CTSO, CTSS, CTSV, CTSW, CTSZ, CYLD, DAG1, DHH, DNPEP, DPEP1, DPEP2, DPEP3, DPP10, DPP3, DPP4, DPP6, DPP7, DPP8, DPP9, DPYS, DPYSL2, DPYSL3, DPYSL4, DPYSL5, ECE1, ECE2, ECEL1, EIF3F, EIF3H, ELANE, ENPEP, EPHX1, EPHX2, EPHX3, EPHX4, ERAP1, ERAP2, ERMP1, ESD, ESPL1, F10, F11, F12, F2, F7, F9, FAP, FOLH1, FURIN, GATD1, GDA, GFPT1, GFPT2, GGH, GGT1, GGT5, GGT7, GGTLC2, GMPS, GZMB, GZMH, GZMK, GZMM, HABP2, HGF, HGFAC, HM13, HP, HPN, HPR, HTRA1, HTRA2, HTRA3, IDE, IMMP1L, IMMP2L, JOSD1, JOSD2, KEL, KLK1, KLK10, KLK13, KLK14, KLK15, KLK2, KLK3, KLK4, KLK5, KLK6, KLK8, KLK9, KLKB1, LACTB, LAP3, LGMN, LIPE, LMLN, LNPEP, LOC102724197, LONP1, LONP2, LPA, LTA4H, LTF, MALT1, MASP2, MBTPS1, MBTPS2, MELTF, MEP1A, MEST, METAP1, METAP1D, METAP2, MGLL, MIPEP, MME, MMEL1, MMP1, MMP10, MMP11, MMP12, MMP13, MMP14, MMP15, MMP16, MMP17, MMP19, MMP2, MMP21, MMP23B, MMP24, MMP25, MMP26, MMP27, MMP28, MMP3, MMP7, MMP8, MMP9, MST1, MUC1, MYSM1, NAALAD2, NAALADL1, NAPSA, NCEH1, NCLN, NDRG1, NDRG3, NDRG4, NLGN1, NLGN2, NLGN3, NLGN4Y, NLN, NPEPL1, NPEPPS, NRDC, NUP98, OMA1, OSGEP, OSGEPL1, OTUB1, OTUB2, OTUD1, OTUD3, OTUD5, OTUD7A, OTUD7B, PA2G4, PAMR1, PAN2, PAPPA, PARK7, PARL, PCSK1, PCSK2, PCSK4, PCSK5, PCSK6, PCSK7, PCSK9, PEPD, PFAS, PGA5, PGC, PGPEP1, PHEX, PIDD1, PIGK, PITRM1, PKD1, PLAT, PLAU, PLG, PM20D2, PMPCA, PMPCB, PPAT, PPME1, PRCP, PREP, PREPL, PROC, PRSS1, PRSS12, PRSS16, PRSS2, PRSS21, PRSS22, PRSS23, PRSS27, PRSS3, PRSS33, PRSS35, PRSS36, PRSS38, PRSS50, PRSS8, PRTN3, PSEN1, PSEN2, PSMA1, PSMA2, PSMA3, PSMA4, PSMA5, PSMA6, PSMA7, PSMB1, PSMB10, PSMB2, PSMB3, PSMB4, PSMB5, PSMB6, PSMB7, PSMB8, PSMB9, PSMD14, PSMD7, QPCT, QPCTL, RCE1, REN, RHBDD1, RHBDD2, RHBDF1, RHBDF2, RHBDL1, RHBDL2, RHBDL3, RNPEP, RNPEPL1, SCPEP1, SCRN1, SCRN2, SCRN3, SEC11A, SEC11C, SENP1, SENP2, SENP3, SENP5, SENP6, SENP7, SENP8, SHH, SPG7, SPPL2A, SPPL2B, SPPL2C, ST14, STAMBP, STAMBPL1, SUPT16H, TAF2, TASP1, TF, TFR2, TFRC, TG, THOP1, TINAG, TINAGL1, TLL1, TLL2, TMPRSS11B, TMPRSS11D, TMPRSS12, TMPRSS13, TMPRSS2, TMPRSS4, TMPRSS5, TMPRSS6, TMPRSS9, TNFAIP3, TPP1, TPP2, TPSB2, TPSD1, TPSG1, TYSND1, UCHL1, UCHL3, UCHL5, UFSP2, UQCRC1, UQCRC2, USP1, USP10, USP11, USP12, USP13, USP14, USP15, USP16, USP18, USP19, USP2, USP20, USP21, USP22, USP25, USP26, USP28, USP29, USP3, USP30, USP31, USP32, USP33, USP34, USP35, USP36, USP37, USP38, USP39, USP4, USP40, USP42, USP43, USP44, USP45, USP46, USP47, USP48, USP49, USP5, USP51, USP53, USP54, USP6, USP7, USP8, USP9X, XPNPEP1, XPNPEP2, YME1L1, YOD1, ZMPSTE24, ZRANB1
Column: pone.0050750.s012.xls-Expressed_Proteases-GeneName

Paper: PMC3517621
